Paper: PMC7747643 (part 1 of 2)
Source: Rummagene, which extracts columns of genes from supplementary tables. Genes are given as human symbols even where the study used another organism, and not in the table's order.

Column: 41598_2020_78416_MOESM4_ESM.xlsx-Sheet1-Gene_name; 41598_2020_78416_MOESM4_ESM.xlsx-Sheet1-Gene
Caption: responses in human iMSCs, with 1003 genes overexpressed in response to Ti implants (Table **S2**)  Supplementary Table S2
Genes (934): AARS1, ABI3BP, ABL2, ABLIM3, ACBD3, ACKR3, ACTN1, ADAM19, ADAM9, ADAMTS12, ADAMTS3, ADAMTS6, ADGRL3, ADM2, ADORA2B, ADPRM, ADSS1, AEN, AFAP1, AFMID, AGPAT5, AGTPBP1, AHNAK2, AK2, AK4, AK5, AKAP12, AKAP9, AKR1A1, ALDH1L2, ALDH6A1, ALDOA, ALDOC, ALMS1, AMOTL2, ANK1, ANKRD1, ANLN, ANP32E, ANXA1, ANXA2, ANXA3, ANXA5, ANXA6, APLN, APOLD1, ARF4, ARFGAP3, ARFGEF3, ARG2, ARHGAP10, ARHGAP11A, ARHGAP22, ARHGDIB, ARHGEF10, ARHGEF28, ARHGEF37, ARHGEF39, ARHGEF4, ARID5B, ARK2C, ARL4A, ARL4C, ARLN, ARMCX3, ARPC3, ARSJ, ASAP2, ASB1, ASCC3, ASL, ASNS, ASPH, ASPM, ASPN, ATAD2, ATF3, ATF4, ATF6B, AURKA, AURKB, AXL, B3GALT2, BACH1, BAIAP2L1, BBS2, BCAT1, BCKDHB, BCL10, BDNF, BEND5, BET1L, BIRC3, BIRC5, BMAL2, BNIP3, BNIP3L, BRCA1, BUB1, BUB1B, C11orf24, C12orf75, C17orf58, C2orf72, C5orf46, C6orf132, C8orf34, CA9, CABLES1, CALU, CAMK2N1, CAP2, CAPN2, CAPNS1, CAV1, CAV2, CAVIN1, CAVIN2, CAVIN4, CBS, CCBE1, CCDC159, CCDC191, CCDC50, CCDC80, CCDC81, CCDC9B, CCL28, CCN2, CCNA2, CCNB1, CCNB2, CCND1, CCNDBP1, CD109, CD274, CD59, CDC20, CDC25C, CDC42EP2, CDCA3, CDCA5, CDCA7L, CDCA8, CDCP1, CDH13, CDH18, CDH2, CDK1, CDK18, CDK19, CDK5RAP3, CDKN1A, CDKN2C, CDKN3, CEBPG, CELF2, CENPE, CENPF, CENPO, CENPW, CEP250, CEP55, CFAP251, CFL2, CHAMP1, CHD1L, CHD3, CHD7, CHML, CHMP3, CHRM2, CIRBP, CIT, CKAP2L, CKB, CLDN1, CLEC3B, CLIC1, CLIP1, CLN8, CMIP, CNTN3, COBLL1, COG6, COL12A1, COL15A1, COL4A5, COL5A2, COL8A1, COLEC10, COPZ2, COQ10B, CORIN, CORO1C, CORO2A, COTL1, COX20, CPXM2, CRABP2, CRH, CRIM1, CSRNP1, CTBP2, CTH, CTNNA1, CTSC, CUL7, DAP, DAPK1, DARS1, DCK, DCLK1, DDB2, DDIT3, DDR2, DDX41, DEK, DENND2A, DENND4B, DENND5A, DEPDC1, DGKI, DHRS1, DHRS3, DIAPH3, DKK2, DLC1, DLG1, DLGAP5, DMD, DNAAF9, DNAH11, DNAH5, DNAJB4, DNAJC18, DNASE1L1, DOCK7, DORIP1, DPY19L4, DSN1, DSP, DST, DUSP16, DUSP5, DYNC1H1, DYNC1LI2, DZIP3, E2F7, ECT2, EDA2R, EDIL3, EDN1, EDN2, EFEMP1, EFEMP2, EGLN1, EGR2, EHBP1, EHBP1L1, EIF2S2, EIF4A2, EIF4B, ELL2, ENO1, ENO2, ENOX1, ENTPD5, EPB41L2, EPB41L3, EPG5, EPRS1, ERLEC1, ERLIN2, ERO1A, ESCO2, ESM1, ESPL1, ESYT2, ETV4, EXT1, EZR, F2R, F2RL2, FAM114A1, FAM13A, FAM168A, FAM180A, FAP, FAT1, FBN1, FBN2, FBXL2, FBXO5, FBXW8, FEM1C, FER, FGF11, FGF2, FILIP1L, FKBP9, FLNA, FLNB, FLT1, FMN1, FMO1, FMO2, FN1, FNBP1, FNDC3B, FNIP1, FOSB, FOSL1, FOXM1, FRMD4A, FRMD6, FRY, FRZB, FSTL1, FSTL3, FSTL5, FXYD5, FZD5, GAB2, GALNT5, GALNT6, GANAB, GANC, GAPDH, GARNL3, GAS6, GBE1, GBF1, GBP3, GDI1, GFRA1, GFUS, GMPPA, GNA14, GNAI2, GNAS, GNB1, GNB4, GNG12, GOLGB1, GPC6, GPI, GPNMB, GPR146, GPR176, GPR39, GPRC5A, GPSM2, GPT2, GPX8, GRIA1, GRPEL2, GTPBP2, GXYLT2, GYS1, HACD1, HAPLN1, HDAC11, HDHD5, HECW2, HEMK1, HERC3, HES1, HGF, HHIP, HILPDA, HJURP, HK2, HLA-DQB1, HMGB2, HMGCL, HMMR, HRH1, IBA57, IER3, IGFBP3, IL20RB, IL7R, ILK, IMPDH2, ING3, ING4, INPP5F, INSIG2, IQGAP1, IQGAP3, ITGA2, ITGA4, ITGB1, ITGB3BP, ITGBL1, ITIH3, IVNS1ABP, JAG1, JAM2, JAZF1, JMJD1C, KBTBD11, KCNJ6, KCNK2, KCNK6, KCNMA1, KCNS1, KCTD16, KCTD20, KDELR2, KDELR3, KDM1B, KDM4C, KHDC4, KHDRBS3, KIAA1191, KIAA1549L, KIAA1671, KIAA1755, KIF11, KIF13A, KIF14, KIF20A, KIF20B, KIF22, KIF23, KIF24, KIF2C, KIF4A, KIFC1, KIT, KLHL3, KLHL5, KNL1, KRT7, LAMA4, LAYN, LGALS1, LGALSL, LIMCH1, LIMS1, LIN7A, LMAN1, LMNB1, LNPK, LONP1, LOX, LOXL2, LOXL3, LRRC2, LRRFIP1, LRRN4CL, MACF1, MAD2L1, MAFF, MAGED1, MAGED2, MAGI3, MAN2B2, MAP3K20, MAP3K7CL, MAP4, MAP6D1, MAPDA, MAPK6, MARCKS, MARVELD1, MASP1, MB21D2, MBNL1, MCM7, MCUB, MEA1, MECOM, MEF2A, MELK, MET, MGARP, MGAT5, MGLL, MICAL3, MINDY2, MKI67, MLH1, MLLT3, MMP16, MNMIP1, MORC4, MORF4L1, MORN4, MPI, MPP4, MPP7, MSANTD3, MSRB3, MTHFD1L, MTHFD2, MTMR11, MTMR4, MXRA7, MYADM, MYBL1, MYEF2, MYH9, MYL12A, MYL6, MYL9, MYLIP, MYO1B, MYO1C, MYO9A, MYOCD, MYOF, MYRIP, MZT1, NAGK, NAT9, NAV1, NBAS, NBEAL1, NCAPD2, NCAPG, NCAPG2, NCAPH, NDC80, NEFL, NEIL3, NEK1, NEK2, NEK7, NES, NFE2L1, NFKB2, NIM1K, NIPAL3, NIPSNAP3A, NOL3, NRBP2, NREP, NRK, NRM, NRXN3, NSD2, NT5DC2, NT5E, NTM, NTN4, NUCB2, NUF2, NUPR1, NUSAP1, OARD1, OLFML3, OMD, OPHN1, OPN3, OPTN, OSBPL2, OSTC, OXCT1, OXSR1, OXTR, P3H1, P4HA1, P4HA2, P4HB, PACS1, PADI1, PADI2, PAG1, PAICS, PAIP2B, PAK1, PALMD, PAPSS2, PARD3B, PARVA, PBK, PCIF1, PCK2, PCNT, PDCD1LG2, PDE4C, PDGFC, PDIA5, PDIK1L, PDK1, PDK3, PDLIM1, PDLIM3, PDP1, PEA15, PEAR1, PER1, PER2, PFKFB4, PFKL, PFKP, PFN1, PFN2, PGAM1, PGK1, PGM1, PGRMC2, PHGDH, PHKB, PHLPP1, PHYKPL, PIH1D1, PIMREG, PJA2, PKM, PKN1, PLA2G4C, PLCB1, PLK1, PLK4, PLOD1, PLOD2, PLP2, PLPP5, PLPPR4, PLSCR4, PLXNA3, PLXNB1, PMAIP1, PNCK, PNMA2, POC1A, POFUT2, POLH, POLQ, POSTN, POU2F2, PPFIA3, PPFIA4, PPFIBP1, PPL, PPME1, PPP1R10, PPP1R12B, PPP1R14B, PPP1R15A, PPP1R3C, PRC1, PRELID2, PRKAA2, PRKCE, PRMT2, PRPH2, PRR11, PRSS12, PRSS23, PRSS35, PTGER4, PTGS1, PTK2, PTPN14, PTPRB, PTPRF, PTPRQ, PTTG1, PXN, PYCR1, PYGL, PYGM, PYROXD1, RAB11FIP1, RAB6B, RACGAP1, RAD51, RAPGEF5, RASGRP3, RASSF1, RASSF2, RBBP6, RBFOX2, RBM3, RBMXL1, RCAN1, RCOR2, RECK, RFX3, RGMB, RGS17, RGS7, RGS9, RHBDF2, RHOA, RHOBTB3, RIMS1, RIN2, RIOK3, RIPOR2, RMI2, RND3, RNF122, RNF144B, RNF152, RNF182, ROR1, RORA, RPL12, RTL8C, RTN4, RUSC2, S100A10, S100A11, S100A6, SACK1D, SACS, SCG2, SCHIP1, SCN2B, SCN7A, SDE2, SEC23A, SEC24D, SEC31A, SEMA3C, SEMA5A, SENP7, SERPINB2, SERPINH1, SESN2, SFRP1, SGCB, SGIP1, SGK1, SGO2, SH3BGRL3, SH3KBP1, SH3TC2, SHCBP1, SHISA9, SHMT2, SHROOM3, SIAH1, SIK1, SKA3, SLC12A6, SLC16A1, SLC25A25, SLC2A1, SLC2A13, SLC2A3, SLC38A1, SLC38A5, SLC4A4, SLC6A8, SLC7A1, SLC8A3, SLC9A7, SLFN5, SLIT3, SLITRK1, SLMAP, SMAD3, SMARCA2, SMC2, SMG6, SMS, SMURF2, SOSTDC1, SPACA9, SPAG4, SPAG5, SPAG7, SPATA18, SPC25, SPEF2, SPOCD1, SPTAN1, SPTBN1, SPTY2D1, SRBD1, SRPK2, SSR3, STARD13, STC2, STIL, STING1, STK39, STMN1, STPG1, STT3A, STX7, SUCNR1, SULT1B1, SVEP1, SYNGR2, SYNPO, SYT1, SYT16, TACC3, TAF15, TAF7, TAGLN, TARS1, TBC1D8B, TCAF2, TCAIM, TCEA3, TCEAL4, TCF21, TCTA, TEK, TES, TET1, TFPI, TFPI2, TGFA, TGFB1I1, TGFB2, TGFBI, THAP2, THBS3, THSD1, THSD4, THY1, TK1, TLN1, TMEFF2, TMEM106C, TMEM107, TMEM158, TMEM182, TMEM263, TMEM45A, TMEM71, TMOD3, TMSB10, TMSB4X, TNFRSF10D, TNFSF15, TNFSF18, TNFSF4, TNIK, TNNT3, TNS1, TOP2A, TOX, TPD52L1, TPGS2, TPI1, TPM1, TPM4, TPP1, TPX2, TRAM1, TRAM2, TRERF1, TRIB1, TRIB3, TRIM22, TRIM5, TRIM55, TRIM58, TRIM7, TRIOBP, TRIP13, TSC22D2, TSPAN13, TSPAN31, TTC3, TTK, TTLL6, TUBA1A, TUBA1B, TUBA1C, TUBB, TUBB2B, TUFT1, TYMS, UAP1L1, UBC, UBE2C, UFSP2, UGCG, UGP2, UPF3A, USP48, UTRN, VAT1, VAV2, VCAN, VDAC1, VEGFA, VIM, VLDLR, VPS13C, VSIR, WARS1, WASF2, WDR1, WDR54, WEE1, WFDC3, WSCD1, WWC2, XBP1, YARS1, YEATS2, YIF1B, YIPF5, YPEL1, ZBTB21, ZC3H7A, ZCCHC7, ZEB1, ZEB2, ZIK1, ZKSCAN2, ZMYND8, ZNF16, ZNF22, ZNF274, ZNF292, ZNF395, ZNF404, ZNF426, ZNF461, ZNF484, ZNF502, ZNF558, ZNF614, ZNF699, ZNF773, ZNF791, ZNF827, ZNF829, ZNF93, ZSWIM5

Column: 41598_2020_78416_MOESM6_ESM.xls-Sheet0-2000-2018_QIAGEN_All_rights_reserved
Caption: pathways, while SS stimulates glycolytic biosynthesis, cytoskeletal signaling, and cytokine signaling (Fig. S7b, Table **S4**)  Supplementary Table S4
Genes (1754): A4GALT, AARS1, ABCA8, ABCC3, ABCF2, ABHD17A, ABHD17C, ABHD2, ABHD5, ABI3BP, ABL2, ABLIM3, ABTB3, ACAA2, ACAT2, ACBD3, ACKR3, ACSL1, ACSL3, ACTN1, ADAM19, ADAM9, ADAMTS1, ADAMTS12, ADAMTS15, ADAMTS3, ADAMTS6, ADARB1, ADCY3, ADGRA3, ADGRL2, ADGRL3, ADH1B, ADM, ADM2, ADORA1, ADORA2B, ADPRM, ADSS1, AEN, AFAP1, AFMID, AGPAT5, AGTPBP1, AHCTF1, AHDC1, AHNAK2, AK2, AK4, AK5, AKAP12, AKAP5, AKAP9, AKR1A1, AKR1C1, AKR1C3, ALDH1L2, ALDH3A2, ALDH6A1, ALDOA, ALDOC, ALMS1, AMD1, AMER1, AMFR, AMOTL2, ANGEL1, ANGPT1, ANGPTL1, ANGPTL2, ANGPTL4, ANK1, ANKH, ANKRD1, ANKRD10, ANKRD13D, ANLN, ANP32E, ANXA1, ANXA2, ANXA3, ANXA5, ANXA6, AP2A1, APCDD1, APLN, APOD, APOL4, APOLD1, AREG, ARF4, ARFGAP3, ARFGEF3, ARG2, ARGLU1, ARHGAP10, ARHGAP11A, ARHGAP20, ARHGAP22, ARHGDIB, ARHGEF10, ARHGEF28, ARHGEF3, ARHGEF37, ARHGEF39, ARHGEF4, ARHGEF40, ARID1A, ARID4B, ARID5B, ARK2C, ARL4A, ARL4C, ARLN, ARMCX3, ARPC3, ARSJ, ASAP2, ASB1, ASCC3, ASL, ASNS, ASPH, ASPM, ASPN, ATAD2, ATAD2B, ATF3, ATF4, ATF6B, ATG16L1, ATIC, ATP10D, ATP1B2, ATP1B3, ATP6V0A2, AUP1, AURKA, AURKB, AUTS2, AXIN1, AXL, B3GALT2, B4GALT5, B4GAT1, BACH1, BAHD1, BAIAP2L1, BBS12, BBS2, BCAR3, BCAT1, BCDIN3D, BCKDHB, BCL10, BCL2L11, BCL9L, BCOR, BDNF, BEND5, BET1L, BHLHE40, BIRC3, BIRC5, BMAL1, BMAL2, BMF, BMP4, BNIP3, BNIP3L, BRAT1, BRCA1, BRD1, BRD3, BRD3OS, BRINP1, BTAF1, BUB1, BUB1B, C11orf24, C12orf75, C17orf58, C17orf67, C1RL, C1S, C1orf21, C2orf72, C5orf46, C6, C6orf132, C8orf34, CA9, CABLES1, CACNA1G, CACUL1, CALU, CAMK2N1, CAMKK1, CAMSAP1, CAP2, CAPN15, CAPN2, CAPNS1, CARD19, CASKIN2, CASP2, CASP8AP2, CAT, CAV1, CAV2, CAVIN1, CAVIN2, CAVIN4, CBARP, CBFB, CBL, CBR1, CBS, CBX2, CBX6, CCAR2, CCBE1, CCDC159, CCDC191, CCDC3, CCDC50, CCDC66, CCDC69, CCDC80, CCDC81, CCDC9B, CCL28, CCN2, CCN4, CCNA2, CCNB1, CCNB2, CCND1, CCND3, CCNDBP1, CD109, CD177, CD248, CD274, CD302, CD59, CDC20, CDC25C, CDC42EP1, CDC42EP2, CDC50B, CDCA3, CDCA5, CDCA7L, CDCA8, CDCP1, CDH13, CDH18, CDH2, CDIPT, CDK1, CDK13, CDK18, CDK19, CDK5RAP2, CDK5RAP3, CDK9, CDKN1A, CDKN2C, CDKN3, CEBPD, CEBPG, CELF2, CENPE, CENPF, CENPO, CENPW, CEP128, CEP250, CEP295, CEP55, CFAP251, CFL2, CHAMP1, CHD1, CHD1L, CHD3, CHD7, CHI3L1, CHI3L2, CHML, CHMP3, CHRM2, CILP2, CIPC, CIRBP, CIT, CKAP2L, CKB, CLCF1, CLCN7, CLDN1, CLDN11, CLEC18B, CLEC3B, CLIC1, CLIP1, CLN8, CLPX, CLTCL1, CLU, CLUH, CMIP, CMKLR1, CMSS1, CMTM8, CNOT11, CNOT6L, CNTN3, COBLL1, COG6, COL10A1, COL12A1, COL15A1, COL4A5, COL5A2, COL8A1, COL9A2, COLEC10, COMMD5, COPZ2, COQ10B, CORIN, CORO1C, CORO2A, COTL1, COX10, COX11, COX14, COX20, COX5B, COX7A2, CPM, CPT1A, CPXM2, CRABP2, CRH, CRIM1, CRLF1, CSF1, CSNK1G2, CSRNP1, CSRNP2, CSTF2T, CTBP2, CTDP1, CTH, CTNNA1, CTSC, CUL3, CUL7, CXXC5, CYB561A3, CYP1B1, CYP26B1, CYP27A1, CYP51A1, DAP, DAPK1, DARS1, DCAF12, DCK, DCLK1, DCUN1D2, DDB2, DDI2, DDIT3, DDIT4, DDR2, DDX41, DDX46, DDX5, DEK, DENND2A, DENND2B, DENND4B, DENND5A, DEPDC1, DERL3, DGCR2, DGCR6L, DGKI, DGKQ, DHCR24, DHCR7, DHRS1, DHRS3, DHRS7, DHX29, DHX30, DHX34, DHX37, DIAPH3, DIO2, DIO3, DIPK2A, DKK2, DLC1, DLG1, DLGAP5, DLX1, DLX2, DMD, DNAAF9, DNAH11, DNAH5, DNAJA1, DNAJB11, DNAJB4, DNAJC18, DNASE1L1, DOCK7, DOLK, DORIP1, DOT1L, DPY19L4, DSN1, DSP, DST, DUSP1, DUSP16, DUSP23, DUSP5, DUSP7, DYNC1H1, DYNC1LI2, DYRK1A, DZIP3, E2F4, E2F7, ECH1, ECT2, EDA2R, EDIL3, EDN1, EDN2, EDRF1, EEPD1, EFEMP1, EFEMP2, EFL1, EGLN1, EGR2, EHBP1, EHBP1L1, EIF2S2, EIF4A2, EIF4B, EIF4ENIF1, ELAC2, ELF1, ELL2, ELOVL5, EMP2, EMSY, EN1, ENG, ENO1, ENO2, ENOX1, ENTPD5, EPB41L2, EPB41L3, EPG5, EPHA2, EPHA4, EPHB3, EPHX1, EPRS1, ERCC4, ERF, ERLEC1, ERLIN2, ERMN, ERO1A, ERO1B, ESCO2, ESM1, ESPL1, ESRRA, ESYT2, ETFDH, ETV4, ETV6, EVA1B, EXT1, EXTL3, EYA3, EZR, F2R, F2RL2, FADS1, FADS2, FAIM2, FAM114A1, FAM131B, FAM13A, FAM168A, FAM171B, FAM180A, FAM20A, FAM20C, FAM222B, FAM53C, FAM89A, FAP, FASN, FAT1, FBN1, FBN2, FBXL2, FBXL7, FBXO10, FBXO31, FBXO32, FBXO5, FBXW5, FBXW8, FDFT1, FDPS, FEM1C, FER, FGF11, FGF2, FHL3, FHOD1, FIBIN, FILIP1L, FKBP5, FKBP9, FLAD1, FLNA, FLNB, FLT1, FLYWCH2, FMN1, FMO1, FMO2, FN1, FNBP1, FNDC3B, FNIP1, FOSB, FOSL1, FOXC1, FOXK2, FOXM1, FOXO1, FRAT2, FRMD4A, FRMD6, FRY, FRZB, FSTL1, FSTL3, FSTL5, FTL, FXYD5, FZD1, FZD2, FZD5, FZD7, G6PD, GAB2, GALNT1, GALNT5, GALNT6, GANAB, GANC, GAPDH, GARNL3, GARS1, GAS1, GAS6, GAS7, GATA2, GATAD2A, GATAD2B, GBE1, GBF1, GBP2, GBP3, GCH1, GCHFR, GCLM, GDE1, GDF11, GDI1, GFM1, GFPT2, GFRA1, GFUS, GGCT, GGT5, GHDC, GLMN, GLUL, GMNC, GMPPA, GMPS, GNA14, GNAI2, GNAS, GNB1, GNB4, GNG12, GOLGB1, GPC6, GPHRA, GPI, GPNMB, GPR137, GPR146, GPR176, GPR39, GPRC5A, GPRC5B, GPSM2, GPT2, GPX8, GREB1L, GRIA1, GRPEL2, GRWD1, GSR, GSTM4, GTPBP2, GXYLT2, GYS1, HACD1, HACD3, HADH, HADHB, HAPLN1, HCFC1, HDAC11, HDAC5, HDAC7, HDHD5, HEATR3, HECA, HECW2, HEMK1, HERC3, HES1, HEXIM1, HGF, HHIP, HIGD1A, HILPDA, HIPK3, HIVEP3, HJURP, HK2, HLA-DQB1, HMGB2, HMGCL, HMGCR, HMGCS1, HMGXB3, HMMR, HR, HRH1, HS2ST1, HS3ST3A1, HSPA14, HSPB6, HSPH1, HTR7, HYCC2, IBA57, ICE1, ID1, ID3, IDH1, IDI1, IER3, IFIT2, IFITM1, IFITM10, IFNAR2, IFT122, IFT70B, IGF2, IGFBP3, IGHMBP2, IKZF4, IL18R1, IL1R1, IL20RB, IL6R, IL7R, ILDR2, ILK, ILRUN, IMPDH2, ING3, ING4, INPP5F, INSIG1, INSIG2, INTS15, INTS6, INTS8, IP6K1, IPPK, IQGAP1, IQGAP3, IRAK3, IRF2BPL, IRGQ, IRS1, ITGA2, ITGA4, ITGA7, ITGB1, ITGB3BP, ITGBL1, ITIH3, ITPK1, ITPKC, ITPR1, IVNS1ABP, JADE2, JAG1, JAM2, JAZF1, JMJD1C, JPT2, KALRN, KAT6A, KBTBD11, KBTBD6, KCNAB3, KCND3, KCNJ6, KCNK2, KCNK3, KCNK6, KCNMA1, KCNS1, KCTD12, KCTD16, KCTD20, KDELR2, KDELR3, KDM1B, KDM4C, KDR, KHDC4, KHDRBS3, KHSRP, KIAA0232, KIAA0513, KIAA1191, KIAA1217, KIAA1549L, KIAA1671, KIAA1755, KIF11, KIF13A, KIF14, KIF20A, KIF20B, KIF22, KIF23, KIF24, KIF2C, KIF4A, KIF7, KIFC1, KIT, KITLG, KLF13, KLHL21, KLHL3, KLHL42, KLHL5, KNL1, KPNA1, KPNA6, KREMEN1, KRT7, LAMA4, LAMC3, LARP4, LARP4B, LAYN, LDLR, LDLRAD4, LETM1, LFNG, LGALS1, LGALSL, LHX8, LIFR, LIMCH1, LIMK1, LIMS1, LIN7A, LMAN1, LMNB1, LMO4, LNPK, LONP1, LOX, LOXL2, LOXL3, LOXL4, LPCAT3, LPIN1, LRFN4, LRP3, LRRC2, LRRC8B, LRRFIP1, LRRN4CL, LSG1, LSM10, LZTS2, MAB21L2, MACF1, MAD2L1, MAFF, MAGED1, MAGED2, MAGI3, MAML1, MAML3, MAN1A1, MAN1C1, MAN2B2, MAP2K2, MAP2K4, MAP3K12, MAP3K20, MAP3K7CL, MAP4, MAP6D1, MAPDA, MAPK6, MAPK7, MARS2, MARVELD1, MASP1, MAST3, MAT2A, MB21D2, MBD3, MBD4, MBNL1, MCM7, MCUB, MDGA1, MEA1, MECOM, MED13, MEF2A, MEGF10, MEGF9, MELK, MET, MEX3A, MFHAS1, MGARP, MGAT5, MGLL, MGRN1, MICAL3, MID1IP1, MINDY2, MKI67, MKNK2, MLH1, MLLT3, MLYCD, MMD, MMP16, MN1, MNMIP1, MORC4, MORF4L1, MORN4, MPC2, MPI, MPP4, MPP7, MRGPRF, MRPL34, MRPL41, MRPS12, MSANTD3, MSI2, MSMO1, MSRB3, MSX2, MT1E, MT1X, MTERF2, MTERF3, MTFMT, MTHFD1L, MTHFD2, MTMR11, MTMR4, MTSS1, MTUS1, MVD, MXRA7, MYADM, MYBL1, MYBPH, MYEF2, MYH9, MYL12A, MYL6, MYL9, MYLIP, MYO1B, MYO1C, MYO1D, MYO9A, MYOCD, MYOF, MYRIP, MZT1, NAA15, NAA16, NAB2, NADK2, NAGK, NAMPT, NANOS1, NAT9, NAV1, NAXE, NBAS, NBEAL1, NCAPD2, NCAPG, NCAPG2, NCAPH, NCDN, NCK2, NDC80, NDST2, NDUFB1, NDUFS3, NDUFS7, NDUFS8, NEIL3, NEK1, NEK2, NEK7, NES, NFE2L1, NFIC, NFKB2, NHP2, NID1, NIM1K, NIPAL3, NIPSNAP3A, NKD2, NLGN2, NLRC5, NME3, NNMT, NOD1, NOL3, NOL4L, NOP2, NPTXR, NQO1, NR1D1, NR2F1, NR2F2, NRBP2, NREP, NRK, NRM, NRP2, NRXN3, NSD2, NT5DC2, NT5E, NTM, NTN4, NTRK1, NUBP2, NUCB2, NUF2, NUFIP1, NUFIP2, NUMBL, NUP50, NUPR1, NUSAP1, NXF1, NXPH3, OARD1, ODC1, OLFML2B, OLFML3, OMD, OPHN1, OPN3, OPTN, OSBPL2, OSBPL5, OSMR, OSTC, OTUD4, OXCT1, OXSR1, OXTR, P3H1, P4HA1, P4HA2, P4HB, PABIR1, PACS1, PADI1, PADI2, PAG1, PAICS, PAIP2B, PAK1, PALMD, PANK1, PAPSS2, PARD3B, PARP14, PARP9, PARVA, PAXBP1, PBK, PCDHA4, PCIF1, PCK2, PCNT, PCNX3, PCSK5, PCSK9, PDCD1LG2, PDCD7, PDE1A, PDE4B, PDE4C, PDE9A, PDGFA, PDGFC, PDGFRA, PDGFRB, PDIA5, PDIK1L, PDK1, PDK4, PDLIM1, PDLIM3, PDLIM4, PDP1, PDP2, PDPR, PDXK, PDZD8, PEA15, PEAR1, PER1, PER2, PFKFB4, PFKL, PFKP, PFN1, PFN2, PGAM1, PGAP6, PGD, PGK1, PGM1, PGRMC2, PGS1, PHAF1, PHETA1, PHF12, PHF23, PHGDH, PHKA1, PHKB, PHLDB1, PHLPP1, PHLPP2, PHYKPL, PI4K2A, PIAS1, PIAS4, PIGQ, PIH1D1, PIK3R3, PIK3R4, PIM1, PIMREG, PIP5K1A, PIP5K1C, PIR, PISD, PITPNM1, PJA2, PKDCC, PKM, PKN1, PLA2G4A, PLA2G4C, PLAU, PLCB1, PLCL2, PLEKHA4, PLEKHA6, PLEKHF1, PLEKHH3, PLK1, PLK4, PLOD1, PLOD2, PLP2, PLPP5, PLPPR4, PLSCR4, PLXNA3, PLXNB1, PLXNC1, PM20D2, PMAIP1, PML, PNCK, PNMA2, PNO1, PNPLA3, POC1A, PODNL1, POFUT2, POGLUT1, POLH, POLQ, POLR1B, POLR1C, POLR2B, POLR2L, POLR3E, POLR3K, POP1, POP5, POR, POSTN, POU2F2, PPARD, PPARGC1A, PPDPF, PPFIA3, PPFIA4, PPFIBP1, PPL, PPM1A, PPME1, PPP1R10, PPP1R12B, PPP1R14B, PPP1R15A, PPP1R3C, PPP6R1, PRC1, PRCC, PRELID2, PREX1, PRICKLE1, PRKAA2, PRKAR2B, PRKCE, PRKD1, PRMT2, PRMT6, PRPH2, PRR11, PRR12, PRR3, PRR5L, PRRG1, PRRX2, PRSS12, PRSS23, PRSS35, PSMD11, PSME3, PSME4, PTCH1, PTGER2, PTGER4, PTGFRN, PTGS1, PTK2, PTK2B, PTK7, PTMA, PTPN14, PTPRB, PTPRD, PTPRF, PTPRG, PTPRK, PTPRQ, PTPRU, PTTG1, PUS1, PXN, PYCR1, PYGL, PYGM, PYROXD1, QTRT1, RAB11FIP1, RAB31, RAB3A, RAB6B, RACGAP1, RAD51, RAD54L2, RAI1, RAMP1, RANBP3L, RAP2A, RAPGEF5, RARG, RASD1, RASGRF2, RASGRP3, RASL11B, RASSF1, RASSF2, RBBP6, RBFOX2, RBM3, RBMXL1, RCAN1, RCOR2, RCOR3, RDH11, RECK, REPS1, RESF1, REST, RETREG3, REXO5, RFX3, RFX7, RGMA, RGMB, RGS16, RGS17, RGS2, RGS7, RGS9, RHBDF2, RHOA, RHOBTB3, RHOD, RIC8B, RIMS1, RIN1, RIN2, RIOK3, RIPOR2, RIPOR3, RMI2, RMND5A, RND3, RNF111, RNF112, RNF122, RNF144A, RNF144B, RNF145, RNF152, RNF169, RNF182, RNF25, RNF31, RNFT1, ROR1, ROR2, RORA, RPL12, RPL26L1, RPS6KB1, RPUSD1, RRP1, RRP9, RSBN1L, RSPO3, RTL10, RTL8C, RTN4, RUSC2, S100A10, S100A11, S100A6, S1PR3, SACK1D, SACS, SALL2, SAMHD1, SARS1, SAT1, SBF1, SBNO2, SC5D, SCD, SCG2, SCHIP1, SCN2B, SCN7A, SDE2, SEC23A, SEC24D, SEC31A, SECISBP2, SECTM1, SEH1L, SELENOO, SEMA3C, SEMA3E, SEMA4C, SEMA5A, SEMA6B, SENP5, SENP7, SEPTIN10, SEPTIN11, SEPTIN8, SERPINA3, SERPINB2, SERPING1, SERPINH1, SERTAD2, SESN2, SESN3, SESTD1, SETD1B, SFMBT2, SFPQ, SFRP1, SFRP2, SFT2D2, SGCB, SGCD, SGIP1, SGK1, SGO2, SH3BGRL3, SH3KBP1, SH3PXD2B, SH3TC2, SHC3, SHCBP1, SHISA9, SHMT2, SHROOM3, SIAH1, SIGMAR1, SIK1, SIK2, SIK3, SIMC1, SIRAL1, SIX1, SIX2, SKA3, SLA, SLC12A6, SLC16A1, SLC16A6, SLC1A3, SLC20A1, SLC23A2, SLC25A12, SLC25A20, SLC25A25, SLC25A44, SLC25A46, SLC26A6, SLC27A4, SLC2A1, SLC2A13, SLC2A3, SLC35D1, SLC38A1, SLC38A5, SLC39A8, SLC44A1, SLC44A3, SLC48A1, SLC49A4, SLC4A4, SLC52A2, SLC5A3, SLC66A1, SLC6A6, SLC6A8, SLC7A1, SLC7A8, SLC8A3, SLC9A7, SLFN5, SLIT3, SLITRK1, SLMAP, SLX9, SMAD3, SMAD7, SMARCA2, SMC2, SMG6, SMIM43, SMO, SMPDL3A, SMS, SMURF2, SNAI1, SNAI2, SNED1, SNRNP48, SNX27, SNX30, SOCS5, SORCS2, SOSTDC1, SPACA9, SPAG1, SPAG4, SPAG5, SPAG7, SPATA18, SPC25, SPECC1, SPEF2, SPINDOC, SPOCD1, SPTAN1, SPTBN1, SPTSSA, SPTY2D1, SQLE, SRBD1, SRCAP, SRPK2, SRRM3, SRRT, SSR3, ST3GAL2, ST3GAL5, ST6GAL1, ST6GALNAC4, STARD13, STARD7, STAT3, STAT5A, STC2, STEAP1, STEAP2, STIL, STING1, STK39, STMN1, STOM, STPG1, STRN3, STT3A, STX7, SUCNR1, SUGP1, SULT1B1, SUZ12, SVEP1, SYBU, SYNGR2, SYNPO, SYT1, SYT16, TACC3, TAF7, TAGLN, TARS1, TBC1D16, TBC1D8, TBC1D8B, TBL3, TBX3, TCAF2, TCAIM, TCEA3, TCEAL4, TCF21, TCIM, TCTA, TEK, TENT4A, TES, TET1, TET3, TEX10, TFAP4, TFEB, TFPI, TFPI2, TGFA, TGFB1I1, TGFB2, TGFBI, TGFBR3, THAP11, THAP2, THAP4, THBS3, THRA, THSD1, THSD4, THY1, TIGD5, TIMP4, TK1, TKT, TLE3, TLL1, TLN1, TMEFF2, TMEM100, TMEM106C, TMEM107, TMEM119, TMEM135, TMEM158, TMEM182, TMEM184C, TMEM200A, TMEM26, TMEM263, TMEM41B, TMEM45A, TMEM50B, TMEM71, TMOD3, TMSB10, TMT1A, TNFAIP2, TNFAIP8, TNFRSF10D, TNFRSF1A, TNFRSF21, TNFSF10, TNFSF11, TNFSF15, TNFSF18, TNFSF4, TNIK, TNNT3, TNRC18, TNS1, TOP2A, TOR1A, TOR3A, TOX, TPD52L1, TPGS2, TPI1, TPM1, TPM4, TPP1, TPX2, TRAM1, TRAM2, TRAPPC14, TRERF1, TRIB1, TRIB3, TRIM22, TRIM33, TRIM35, TRIM5, TRIM55, TRIM58, TRIM7, TRIOBP, TRIP13, TRIR, TRMT9B, TSC22D2, TSC22D4, TSHZ3, TSKU, TSPAN11, TSPAN13, TSPAN31, TSPAN6, TSPYL1, TTC14, TTC3, TTC39C, TTK, TTL, TTLL6, TTPAL, TUBA1A, TUBA1B, TUBA1C, TUBB, TUBB2B, TUBD1, TUFT1, TXLNA, TXLNG, TXNRD1, TYMS, TYSND1, UAP1L1, UBC, UBE2C, UBE2G1, UBLCP1, UFSP2, UGCG, UGP2, ULK1, UNC5B, UPF3A, UQCC4, URB2, UROS, USP10, USP31, USP48, UTP15, UTP4, UTRN, VASN, VAT1, VAV2, VCAN, VDAC1, VDR, VEGFA, VIM, VLDLR, VMP1, VPS13C, VPS26B, VSIR, WARS1, WASF2, WDR1, WDR35, WDR36, WDR54, WDR75, WDR81, WDR91, WEE1, WFDC3, WNT7B, WSCD1, WTIP, WWC2, WWOX, XBP1, XPO5, XRN2, YARS1, YEATS2, YIF1B, YIPF5, YPEL1, ZBED5, ZBTB11, ZBTB21, ZBTB42, ZBTB44, ZBTB46, ZBTB7A, ZC3H10, ZC3H3, ZC3H7A, ZCCHC14, ZCCHC2, ZCCHC7, ZEB1, ZEB2, ZFAND4, ZFP36L1, ZFP36L2, ZIK1, ZKSCAN2, ZMYM2, ZMYND8, ZNF141, ZNF142, ZNF16, ZNF207, ZNF22, ZNF274, ZNF292, ZNF30, ZNF324B, ZNF331, ZNF354B, ZNF395, ZNF404, ZNF420, ZNF423, ZNF426, ZNF461, ZNF48, ZNF484, ZNF502, ZNF503, ZNF540, ZNF558, ZNF585B, ZNF598, ZNF607, ZNF614, ZNF641, ZNF664, ZNF699, ZNF737, ZNF74, ZNF773, ZNF786, ZNF791, ZNF792, ZNF827, ZNF829, ZNF844, ZNF93, ZNRF2, ZSWIM5, ZSWIM6
